Paper: PMC7684297
Source: Rummagene, which extracts columns of genes from supplementary tables. Genes are given as human symbols even where the study used another organism, and not in the table's order.

Column: 41467_2020_19721_MOESM12_ESM.xlsx-Sheet1-Unnamed_4
Caption: Supplementary Data 9
Genes (20): PRSS55 UNC80 PHIP TMEM255B MUC16 PEX6 ACOT4 TYW1B BAIAP2L1 TET2 RPAIN POLDIP3 EZH2 PHKA1 EPB41L4B MUC3A AK2 PLPPR3 GML ESRRA

Column: 41467_2020_19721_MOESM9_ESM.xlsx-Sheet1-Unnamed_4
Caption: whose mutational landscape had been previously characterized by mean of paired exome-sequencing (Supplementary Data **6**)  Supplementary Data 6
Genes (15): IFNAR1 EZH2 UBTFL1 IRAK4 PRAMEF10 MUC16 RBBP4 URI1 NRAS DHRS7C PRAMEF7 CD163L1 SIRPA NOS1 RBMX

Column: 41467_2020_19721_MOESM13_ESM.xlsx-Sheet1-Unnamed_4
Caption: Supplementary Data 10
Genes (9): ACIN1 MUC12 KRT6B RFPL2 CDHR5 ATAD3B CDK11A UBXN11 NACA

Column: 41467_2020_19721_MOESM11_ESM.xlsx-Sheet1-Unnamed_4
Caption: Supplementary Data 8
Genes (22): DPY19L2 NRAS ASXL1 KIF20B FAM47C OSBPL8 CHRNB4 BMP5 FCGBP CCDC83 ZNF717 EIF2B4 ADGRL4 PGR MUC12 CTAGE6 MUC6 TET2 PRSS48 TENM1 TP53 NBPF10

Column: 41467_2020_19721_MOESM10_ESM.xlsx-Sheet1-Unnamed_4
Caption: Supplementary Data 7
Genes (30): DACT2 DHX29 PRAMEF6 SRSF2 SETBP1 TMPRSS13 TSHZ2 CDYL LAMB4 ASXL1 MROH7 ADAMTS3 CNTNAP5 KIF13B KIAA1210 NETO2 KMT2C PRRT3 BMP8A IWS1 TRIM77 EPHA5 GOLGA6L2 CCDC40 FCGBP NSG2 MUC3A SMG1 NBPF15 PAGE5

Column: 41467_2020_19721_MOESM15_ESM.xlsx-Sheet1-Unnamed_4
Caption: Supplementary Data 12
Genes (21): CNTN2 PHOX2B EZH2 ETNK1 PTCH1 MEIOSIN ASXL1 CBL PRB4 ZBTB24 MUC17 ZNF543 ZC3H14 MUC3A TGFBR1 NABP1 ADAMTS17 CELF4 MYH15 PSMD5 SETBP1

Column: 41467_2020_19721_MOESM14_ESM.xlsx-Sheet1-Unnamed_4
Caption: Supplementary Data 11
Genes (18): OR10H4 RHPN2 HOXB1 ANKRD36C ZNF717 EZH2 COL4A4 NOTCH4 RP1L1 AFG3L2 BRAF KRTAP4-3 GRIN1 PRDM9 GOLGA8H KRTAP9-3 ASXL1 GPRIN2

Column: 41467_2020_19721_MOESM6_ESM.xlsx-Sheet1-Genes
Caption: a whole-lipidome mass spectrometry profile of purified mitochondria as well as cell membranes in 29**3**  Supplementary Data 3
Genes (113): NOVA2 LAMC3 MMP2 TGFB1I1 HTRA3 SPINT1 AGAP2 CREB3L1 NOS1 RFLNA FRMPD3 S100A16 SSPN ZNF501 STRA6 ANKRD36 LAMC2 CCKBR FBLN5 ITGB4 NECTIN3 TMSB15A CRABP2 DGKH RINL TMEM178B CHP2 OXER1 GPRASP1 SLC2A3 ZNF714 PTGIS WFDC2 SULT1C4 USF3 UBE2L6 TSPAN11 CRABP1 MYCBP2 SLC15A1 SCN4B RIN3 TMEM130 KCNK6 NECTIN4 PGF QPRT DTX1 CD24 TMEM35A PRSS8 TMEFF2 ZNF83 GUCY1A2 LRRC4B IGSF21 DNAH17 C16orf89 ZNF808 SMG1 TMEM59L TNNT1 ZNF681 GPX3 SFRP5 MDK NSG1 ZNF32 HES2 THBS4 ATP2B3 SLIT1 MT1F CTF1 ANKRD36C SEZ6L2 PROM1 RAMP1 ZNF121 RASGRF1 SCARF2 C1RL PGM5 TUNAR INPP5D GALNT8 STX1B GABRA5 IGFBP4 ADCYAP1R1 KRT17 NCKAP1L CTAG2 ENO2 DOC2A ZNF483 NDRG4 HLA-B PIANP SLC7A3 PCLO TNK1 RAB25 SERPINB1 FXYD6 SLC22A17 ZNF43 CNN2 EEF1A2 RAC2 BEX5 TRIM47 SYT17

Column: 41467_2020_19721_MOESM16_ESM.xlsx-Sheet1-Unnamed_4
Caption: whose mutational landscape had been previously characterized by mean of paired exome-sequencing (Supplementary Data 6–**13**)  Supplementary Data 13
Genes (25): ADGRA2 TET2 RHEBL1 DSCAM WNK1 AGBL4 NRAS TUBA3E DOCK6 RNF152 ODAD2 FCGBP USE1 ETNK1 PHF24 SETBP1 MTTP CTCF ADH1C CHRNG HTR4 COMMD2 SPATA31F1 ASXL1 MYH1

Column: 41467_2020_19721_MOESM17_ESM.xlsx-Sheet1-Unnamed_4
Caption: In an ETNK1 + aCML patient whom bone marrow cells were available (Supplementary Data **14**)  Supplementary Data 14
Genes (47): OBP2A PPP1R14A POMZP3 PPP4R4 DPP10 OR2A42 TPSG1 GIPC2 ERCC6L2 KIF6 FAM209B VWC2 CADM1 NOL10 MUS81 POM121 ANKS1B SIRPB1 ACOT4 BARD1 CNTNAP3B PIWIL4 LIPJ NBPF11 NRAS NMBR KRT86 F2 ANKRD36C FAM86B2 UGT2B11 MBD3L3 PRAMEF2 CENPF ETNK1 CABP1 NBPF12 MYB MADCAM1 RIMBP3B GNAS PLEC MUC4 OR6Q1 DNAI2 FRMPD3 LYZL2

Column: 41467_2020_19721_MOESM5_ESM.xlsx-Sheet1-2PG
Caption: mitochondrial activity was associated with changes in the glycolytic or TCA cycle profiles in ETNK1-N**2**  Supplementary Data 2
Genes (34): HK1 MDH2 PGAM1 IDH2 PDHB SLC2A1 SUCLG1 RPE G6PD PDHX TALDO1 TKT CS TIRAP SDHD SUCLA2 PGD ALDOA RPIA FH TPI1 LDHA SDHA ACO1 PKM GPI PDHA1 SDHB GAPDH SDHC PGLS LDHB OGDH SLC16A1
